Paper: PMC6989631
Source: Rummagene, which extracts columns of genes from supplementary tables. Genes are given as human symbols even where the study used another organism, and not in the table's order.

Column: 41598_2020_Article_58101.nxml--Causal_gene
Caption: how this can be overcome, which facilitates identification of treatable or actionable cases (Table **2**)  Notable cases where WES-based analysis conferred correct diagnoses or changed medical treatment strategiesST3GAL5DYNC1H1ASAH1ANO3SLC2A1SLC19A3TMEM173RAB11B
Genes (8): ASAH1, SLC19A3, DYNC1H1, ST3GAL5, ANO3, SLC2A1, RAB11B, STING1
